Paper: PMC4349708
Gene lists read by software from the paper's tables and supplementary files (Rummagene). Names were converted to human gene symbols, whatever the organism studied; row order is not kept.

Column: pcbi.1004088.s001.xlsx-Human-B_mallei_PPIs-Human_protein
Caption: dataset consisted of 1,235 unique interactions between 21 B. mallei and 828 human proteins (**S1 Data**)  This file contains a set of human-B. mallei PPIs and a set of human PPIs used in this study.(XLSX)  Click here for additional data file
Genes (823): AASS, ABHD13, ACO1, ACOT13, ACTG1, ACTG2, ACY3, ADGRL2, AFAP1L1, AFAP1L2, AGXT2, AHCYL1, AHSA1, AIDA, AK3, AKAP19, AKIRIN2, ALDOB, AMN1, ANGEL2, ANKEF1, ANKRD17, ANKRD27, ANKRD31, ANKS1B, ANXA3, AP1G1, AP2A2, AP3B1, AP3D1, AP4S1, APPL2, AQP9, ARCN1, ARF4, ARFGEF1, ARFIP2, ARHGDIB, ARID1B, ARID2, ARL6IP5, ARL8B, ARMCX1, ARPC5, ARPP19, ARRDC5, ASAH1, ASB15, ASCC3, ASPA, ASRGL1, ASXL1, ATL2, ATP13A3, ATP2A2, ATXN10, ATXN7L3B, AVL9, B4GALT4, BBOX1, BCAS1, BCAT1, BCLAF1, BDH2, BIRC2, BMERB1, BMI1, BMPER, BPGM, BPIFA1, BPNT1, BTBD1, BTN3A2, BUD13, BZW2, C1QBP, C1QC, C2orf42, CACYBP, CADM1, CADM2, CAMK2G, CAMSAP2, CAP2, CAPN2, CAPN7, CAPNS2, CAPSL, CAPZA2, CARD10, CASP4, CASQ1, CAT, CATSPERB, CATSPERE, CAV2, CAVIN2, CCDC14, CCDC141, CCDC171, CCDC62, CCDC80, CCDC85A, CCNG1, CCSER2, CCT6A, CCZ1, CCZ1B, CD247, CD2AP, CD48, CDC42, CDC50A, CDCA7L, CDS1, CELF2, CENPL, CEP192, CEP20, CEPT1, CFAP161, CFAP206, CFAP68, CGNL1, CHD1L, CHIC1, CHIC2, CHMP1B, CHORDC1, CHRNA9, CHUK, CIAO2B, CIMIP5, CINP, CLCA1, CLPB, CLTC, CMPK1, CNDP2, CNTN4, COG4, COL1A2, COL27A1, COMMD10, COMMD4, COPB1, CORO2A, CP, CPE, CPN2, CPSF6, CREM, CRLF3, CRYZL1, CS, CSDE1, CSGALNACT1, CSNK1G3, CSPP1, CST8, CTSV, CUL1, CUL5, CWC15, CYB5R1, CYB5R2, CYB5R4, CYBRD1, CZIB, DBF4, DCAF6, DCLK1, DCTN4, DCTN6, DDHD1, DDX3X, DDX4, DEPTOR, DESI2, DGCR2, DHX15, DHX33, DIDO1, DIPK2A, DISC1, DLG5, DMD, DNAAF11, DNAH3, DNAJA1, DNAJA2, DNAJA3, DNAJB11, DNAJB4, DNAJC10, DNM3, DOCK11, DR1, DRAM2, DRD1, DST, DTWD1, DUS4L, DYNC1H1, DYNLT3, ECPAS, EFCAB7, EFR3A, EIF1AD, EIF1AX, EIF1B, EIF2S2, EIF3A, EIF4A2, EIF4G3, EIF5B, ELL2, ELOVL5, EMILIN1, EOGT, EPCAM, EPN2, EPRS1, ERC2, ERI1, ERLEC1, ERLIN2, ETF1, ETFA, ETNK1, ETS1, EZR, F13A1, F8, FABP4, FABP7, FAM149B1, FAM177A1, FAM185A, FAM204A, FAM3C, FANK1, FAR1, FARSB, FASTKD3, FAT1, FBLN5, FBN1, FBXO10, FBXO8, FBXW7, FCHO2, FEM1B, FEZ2, FGF7, FILIP1, FKBP1A, FKBP3, FKBP5, FKBP7, FKBP9, FLNA, FLNB, FLRT2, FMO2, FNBP4, FNDC3A, FOXP1, FREM1, FRY, FTO, FUBP1, FUT9, FXR1, FYCO1, FYN, FYTTD1, G3BP1, G3BP2, GAA, GAB1, GABARAPL1, GABRA1, GABRA4, GALNT12, GAS2, GATAD1, GATM, GCC2, GCNT4, GFM1, GFPT1, GLB1, GLCE, GLRX, GLT8D1, GNG12, GOLGA7, GOLM1, GOLPH3, GPATCH8, GPBP1, GPM6B, GPR155, GPR37, GRIA2, GSTA5, GUCY1A1, GUF1, GYG1, HASPIN, HEBP2, HECTD1, HIF1A, HIPK1, HNRNPA1, HNRNPA3, HNRNPAB, HNRNPD, HNRNPF, HNRNPH1, HNRNPH3, HNRNPLL, HNRNPUL1, HPD, HPS5, HSPA13, HSPA14, HSPA4L, HSPA5, HSPA8, HSPA9, HTRA1, IARS2, ID4, IDO1, IFI35, IFTAP, IGF1R, IL15, IL16, IL1R2, IL2RG, IL6ST, INPP5B, INTS2, INTS4, IRAG1, ITCH, ITGA8, ITGAV, ITIH5, ITPRID2, JAG1, JCHAIN, KANK1, KBTBD6, KCTD12, KCTD17, KCTD18, KDELR2, KIAA1217, KIZ, KLHL12, KLHL2, KLHL22, KMT2E, KNG1, KPNA3, LAD1, LAMA3, LARP4, LARS1, LCN2, LEPR, LGALS3, LGALS8, LGALS9, LHCGR, LIFR, LIMCH1, LOXL3, LPL, LRATD2, LRP10, LRP8, LRPAP1, LRRC42, LRRC58, LRRC7, LRRIQ1, LRRK2, LSM14A, LTA4H, LTAP1, LUC7L3, MACROH2A1, MAL2, MAMDC2, MAN1A2, MAP4K5, MAPDA, MAPKAPK5, MAPRE1, MARCHF7, MBD5, MBTD1, MCCC1, MCM7, MCTS1, ME1, MECP2, MED14, METAP1D, METAP2, METTL5, MFAP3, MGAM, MIER1, MIPOL1, MKRN2, MLLT3, MME, MMGT1, MNAT1, MORN5, MPDZ, MPHOSPH8, MPRIP, MRPL15, MRPL48, MRPS25, MSL2, MTFR1, MTHFD2, MTX3, MYCBP2, MYCT1, MYH11, MYOM2, N4BP2L2, NAALAD2, NANP, NCK1, NCOA1, NCOA4, NCOA6, NCOA7, NDRG4, NDUFAF3, NDUFAF4, NDUFB10, NDUFB3, NEDD8, NEFL, NEXN, NFIA, NFYB, NGLY1, NKAP, NLRP1, NMD3, NOAZFP, NPC2, NR1D2, NR2C1, NRIP1, NSRP1, NUDT19, NUP107, NUS1, NXT1, OAS3, ODC1, OGN, OLFM3, OLFML3, ORC2, OS9, OSBPL1A, OSBPL9, OXR1, PA2G4, PAFAH1B1, PAICS, PALLD, PALS1, PANK3, PAPOLA, PAPOLB, PARVA, PAWR, PCBP2, PCCA, PCCB, PCMTD1, PCNX1, PDE6D, PDGFRL, PDHX, PEA15, PEAK1, PEG3, PERP, PEX2, PFN2, PGAM1, PGM1, PGR, PHYHD1, PHYHIPL, PI4K2B, PITHD1, PITPNA, PJA2, PKIB, PKNOX2, PLCE1, PLCG1, PLEKHA1, PLEKHA3, PLIN2, PMP22, PNISR, POGLUT3, PON3, POSTN, PPA1, PPIA, PPIE, PPIG, PPM1B, PPP1CB, PPP1R42, PPP2CB, PPP2R1A, PPP2R5A, PRELID3B, PRICKLE2, PRKAA1, PRKACB, PRKCI, PRMT3, PRNP, PRRX1, PSMA5, PSMA6, PSMA8, PSMB8, PSMD8, PSME3IP1, PTAR1, PTBP3, PTEN, PTGR2, PTK2, PTP4A1, PTPN12, PTPN2, PTPRC, PTPRG, PUF60, PUM2, QKI, QRICH1, QSER1, RAB14, RAB18, RAB27B, RAB2A, RABEP1, RAD51, RAD51AP1, RADX, RALA, RAP1B, RAP2A, RAP2C, RARB, RASEF, RBL1, RBM39, RBMX, RBP4, RCOR1, REPS1, RFTN2, RGN, RGS7, RHBDD1, RHOH, RMDN2, RMND5A, RNASE1, RNF111, RNF138, RNF148, RNF2, RNF38, RPE, RPL31, RPL32, RPL38, RPL6, RPL7, RPN2, RSRC2, RTN4, RYBP, SAMD8, SAP18, SBNO1, SCAF4, SCAMP1, SCCPDH, SDCBP, SDHC, SEC13, SEC16B, SEC24B, SEC31A, SEC62, SEPTIN10, SERBP1, SETX, SF3A1, SFMBT2, SFPQ, SGIP1, SGPP1, SH3BGRL, SH3BP5, SH3D19, SH3RF1, SHC1, SHOC2, SIAH1, SIRT2, SKIC8, SLC11A2, SLC17A3, SLC17A6, SLC20A1, SLC25A24, SLC31A2, SLC35F5, SLC39A14, SLC39A6, SLC4A10, SLC4A7, SLC5A12, SLC7A13, SLFN5, SMAD4, SMARCA1, SMARCAL1, SMCP, SMIM15, SNCA, SNX1, SNX4, SNX5, SON, SP1, SPAG17, SPAG4, SPAG6, SPATA18, SPATA32, SPATA4, SPATA6, SPDYA, SPIN1, SPOCK3, SPOP, SREK1, SRP19, SRSF1, SRSF2, SRSF3, SRSF4, SRXN1, ST13, STARD7, STAT1, STK26, STX12, STX7, STX8, SUB1, SUCLA2, SUCLG2, SUGT1, SVIL, SYAP1, SYNRG, SYT1, TAF5, TAF9, TAF9B, TANGO2, TARDBP, TASOR2, TBC1D32, TBCEL, TBX3, TCEA1, TCP11, TEF, TES, TEX2, TEX47, TGFBR3, TGIF2LX, THOC2, THRB, THUMPD2, THUMPD3, TIMM21, TIMM8A, TIPRL, TJP1, TM4SF1, TMED4, TMED5, TMEM106B, TMEM170B, TMEM62, TMIGD1, TMTC4, TNFAIP1, TNPO1, TNPO3, TOP1, TOP2B, TOR1B, TP53INP1, TPI1, TPP2, TRAPPC13, TRAPPC5, TRAPPC8, TRIM13, TRMT6, TRNT1, TTC3, TTC33, TTN, TUB, TVP23B, TXNL1, TXNL4A, UBB, UBE2A, UBE2B, UBE2E3, UBE2L3, UBE2Q1, UBE2V2, UBL3, UBL4A, UBR4, UBR5, UBTD2, UFM1, UNC13B, URB2, USO1, USP12, USP32, USP44, USP47, USP48, USP8, UTP6, UVRAG, VAMP7, VBP1, VCL, VDAC2, VPS26C, VPS72, WAPL, WDR26, WDR3, WDR41, WDR48, WSB1, XPA, XTBD1, YIPF5, YLPM1, YME1L1, YTHDF3, YWHAB, YWHAG, ZBTB1, ZBTB21, ZBTB4, ZC3H11A, ZC3HC1, ZCRB1, ZDHHC2, ZDHHC20, ZDHHC4, ZFAND5, ZFP36L1, ZHX1, ZMYND8, ZNF146, ZNF155, ZNF23, ZNF239, ZNF302, ZNF350, ZNF354A, ZNF416, ZNF577, ZNF622, ZNF704, ZNF706, ZNF800, ZWINT
